Paper: PMC6628935
Source: Rummagene, which extracts columns of genes from supplementary tables. Genes are given as human symbols even where the study used another organism, and not in the table's order.

Column: v1.xml-Table_2-Enzyme
Genes (13): CYP4A11, CYP1B1, CYP2B6, CYP2C8, CYP1A1, CYP2C9, CYP3A4, CYP2A6, CYP1A2, CYP3A5, CYP2D6, CYP2C19, CYP2E1
